Paper: PMC11973759
Gene lists read by software from the paper's tables and supplementary files (Rummagene). Names were converted to human gene symbols, whatever the organism studied; row order is not kept.

Column: jitc-13-4-s001.docx-2-Surface_Marker
Genes (5): CD4, CD86, CD8A, MRC1, PTPRC
